Paper: PMC9308330 (part 1 of 4)
Source: Rummagene, which extracts columns of genes from supplementary tables. Genes are given as human symbols even where the study used another organism, and not in the table's order.

Column: 40246_2022_399_MOESM2_ESM.xlsx-All_CAGE_TSS_clusters-Gene_Name_Intron
Caption: In total, we identified 44,680 CAGE-tag-defined TSS clusters (CAGE TSS clusters) (Additional file**2**)  Additional file 2. Table S1. All and firstly annotated CAGE TSS clusters in the human vastus lateralis muscle. To eliminate low expressed CAGE TSS clusters 10 percent cutoff was applied to CAGE TSS clusters annotated to TSS, 5’UTR, CDS, 3’UTR, Non coding exon, or Verified by RNA sequencing and belonging to a gene. These CAGE TSS clusters were marked as Major or Minor; no cutoff was applied to CAGE TSS clusters belonging to Intron and Intergenic
Genes (587): AASDHPPT, ABLIM1, ABRA, ACAP1, ACHE, ACO2, ACSL3, ACSS1, ACTC1, ACTN2, ACVRL1, ACYP2, ADAMTS5, ADIPOR2, ADPRHL1, ADSS1, AGAP3, AGPAT4, AHNAK, AHRR, AK3, AKAP7, AKT3, ALDOA, ALKBH5, ALPK3, AMHR2, ANAPC1, ANK1, ANK3, ANKRD10, ANKRD23, ANKRD37, ANKRD39, ANXA11, AOPEP, AP1B1, AP2B1, APPL1, ARHGAP6, ARHGEF11, ARHGEF6, ARID1A, ARID1B, ARID5A, ARIH2, ARMH3, ARPP21, ASAP1, ATF1, ATG7, ATM, ATOSA, ATP1A2, ATP1A3, ATP1B1, ATP2A1, ATP2A2, ATP6V0B, B3GALT1, BABAM2, BAG1, BBS9, BCAP31, BCL2, BCL3, BCL6, BICRAL, BIN1, BMPR1A, BRI3, BSG, C10orf71, C15orf61, C19orf47, C1orf94, CA3, CACNG1, CAD, CAMK2A, CAMTA1, CAPN2, CARM1, CARNS1, CASTOR2, CAV2, CBFA2T3, CCDC175, CCDC197, CCDC39, CCNY, CD2AP, CD81, CD9, CDK2AP1, CEMIP2, CEP85, CFAP46, CHCHD10, CHD2, CHPT1, CIC, CIITA, CIPC, CIROZ, CKAP4, CLIP1, CNST, CNTFR, COL6A3, COQ8A, COX7A1, CPE, CPED1, CRCP, CREB3L2, CROCC, CS, CSMD1, CTBP1, CTBP2, CUL4A, CUTC, CYGB, CYP1B1, CYSTM1, DAD1, DBNDD1, DBNDD2, DCDC2, DDX46, DEPTOR, DERL1, DIXDC1, DNAJB6, DNAJC25-GNG10, DNMT3A, DPP6, DPYSL3, DUSP14, DVL1, EIF2AK3, EIF4G1, ELF2, EMC3, EML6, EN1, ENAH, ENO3, ENTREP1, EP400, EPS15L1, EPS8, ERG, ERI3, EXOC4, FAAP20, FABP3, FAM174B, FAM78A, FBXL15, FBXO31, FERMT2, FGGY, FHL3, FKBP2, FKBP8, FLRT2, FMC1, FNDC5, FOXN3, FOXO3, FREM2, FSD1L, FSIP1, FUCA1, FXYD1, FYCO1, FYTTD1, GALNT2, GAPDH, GAREM1, GAS6, GET1-SH3BGR, GGT7, GHR, GLRX3, GMPR, GNL3, GOLGA6D, GPD2, GPRC5C, GRB10, GSDME, GSE1, GTF2IRD1, GYS1, H2AZ2, HDDC2, HEY2, HIC1, HINT1, HIPK1, HIPK2, HIPK3, HIVEP2, HLA-E, HOMER2, HOOK2, HOXC4, HOXC6, HS3ST5, HSD17B1, HSP90AA1, HSP90AB1, HSPB2, HSPB7, HSPB8, HTATSF1, IAH1, IKBKB, IL17D, IL6R, ILRUN, IMPA2, INO80D, INPP5E, INSL6, IPO5, IQCK, IRF2, ITGB5, JAG2, JAK1, JARID2, JPH2, JRKL, JSRP1, JUP, KANK1, KBTBD2, KCNK7, KDM2B, KDM6B, KIAA1671, KIF1C, KIFC3, KLF12, KLF13, KLHDC3, KLHL15, KLHL30, KRABD3, LAMB3, LAPTM4B, LARGE1, LGALS1, LIMD1, LRP1B, LRP2BP, LRP3, LRRC14B, LRRC2, LRRC20, LRRFIP2, LRRK2, LUC7L2, LYST, MACF1, MAD1L1, MAN1A1, MAN2A2, MAP1B, MAP2K6, MAP4, MAP7D1, MAPKAPK3, MARCKS, MB, MBNL1, MCRS1, MFAP3L, MIB1, MICAL3, MIER1, MIER2, MKNK2, MLH1, MLXIP, MNAT1, MRE11, MRPL14, MRPS26, MRPS30, MSL2, MTCP1, MTMR10, MTUS1, MYADML2, MYBBP1A, MYBPC1, MYEOV, MYH2, MYH6, MYH7B, MYL11, MYL12A, MYLK2, MYO18A, MYO5C, MYPN, NAMPT, NCK2, NCOA1, NCOR2, NCSTN, NDUFV2, NEB, NEDD1, NEDD4, NEO1, NEURL1, NFE2L1, NFIA, NFIB, NFIL3, NFIX, NGB, NIPSNAP2, NISCH, NPAS3, NPHP1, NR1D1, NR4A1, NR4A2, NR4A3, NRP1, NT5C2, NUCB1, OAF, OAZ1, OBSCN, OGDH, OPLAH, PAPOLA, PARD3, PARVB, PATJ, PBX1, PCBP2, PCGF5, PCM1, PCNT, PCYOX1, PDE4A, PDE4D, PDLIM5, PEBP4, PER1, PEX26, PFKFB1, PFKFB2, PFKL, PFN2, PGM1, PICK1, PIK3CA, PIK3R1, PIM3, PKM, PKNOX2, PLA2G6, PLCL2, PLEC, PLOD2, PNPLA2, POPDC1, PPARGC1A, PPIG, PPP1R12A, PPP1R14A, PPP1R3B, PPP1R3E, PPP3CB, PPP3R1, PPTC7, PRDX2, PRKAB2, PRKAG1, PRKAG2, PRKAR1A, PRKG1, PRMT7, PRMT8, PRR16, PRSS56, PSEN2, PSMD8, PTH1R, PTMS, PTP4A3, PTPN14, PTPN3, PTPRG, PTS, PYCR1, PYGM, QKI, QSOX1, RAB10, RAB11FIP5, RAI1, RAPGEF6, RASA4, RASD2, RASGEF1B, RASSF3, RASSF8, RBFOX1, RBFOX2, RBM25, RBM38, RBX1, RERE, REV1, RFTN1, RGPD1, RGS14, RGS6, RHOBTB1, RIF1, RMI1, RNF115, RNF38, RPS15A, RPS5, RPUSD4, RRP12, RTF1, RTN4, RXRA, S100A13, SAMD1, SEC23A, SEMA3C, SETD3, SH3BGR, SH3GLB1, SH3KBP1, SH3PXD2A, SH3RF2, SHARPIN, SHC2, SIX4, SLC15A3, SLC16A3, SLC1A4, SLC25A12, SLC25A25, SLC25A36, SLC26A3, SLC26A9, SLC28A1, SLC29A1, SLC2A5, SLC37A1, SLC39A13, SLC43A2, SMARCA2, SMARCD2, SMARCD3, SMG6, SMIM41, SMOC1, SNRPD3, SNTB1, SNX24, SOCS5, SOD2, SORBS1, SOX6, SP140, SPARC, SPRYD3, SPTB, SRCAP, SRL, SSH1, SSU72, ST3GAL3, STAU1, STK25, STK38L, STX10, SUCLA2, SUSD6, SVIL, SYNCRIP, SYNE2, SYNJ2, SYNM, SYNPO, SYPL1, TACC2, TBX1, TBX15, TCEAL1, TCEAL3, TEAD1, TEAD4, TECPR2, TECR, TENM3, TEX14, TFIP11, THBS4, THOC7, TK1, TLE5, TM9SF3, TMBIM1, TMEM131L, TMEM178B, TMEM182, TMEM223, TMEM9B, TMOD1, TNNC1, TNNC2, TNNI1, TNNI2, TNNT1, TNNT3, TNRC6C, TNS1, TNS2, TRAK1, TRMT112, TRRAP, TTC7B, TTN, TUBA8, TWF2, UBAC1, UBE2G1, UBE2Q1, UBTF, UCHL3, UFC1, UGP2, UMAD1, UNC13B, URGCP, USP15, USP9Y, UTP11, VAMP2, VDAC1, VEGFA, VEGFB, VGLL2, VRK3, VSIR, WDR46, WDR62, WNK2, YBX3, YY1, ZBTB16, ZBTB20, ZBTB3, ZBTB38, ZBTB4, ZC3H3, ZFAT, ZFHX3, ZFP36L1, ZFPM2, ZHX1, ZMYM4, ZNF169, ZNF366, ZNF385B, ZNF423, ZNF532, ZNF664, ZNF865

Column: 40246_2022_399_MOESM2_ESM.xlsx-All_CAGE_TSS_clusters-Ensembl_Id_Intron
Genes (587): AASDHPPT, ABLIM1, ABRA, ACAP1, ACHE, ACO2, ACSL3, ACSS1, ACTC1, ACTN2, ACVRL1, ACYP2, ADAMTS5, ADIPOR2, ADPRHL1, ADSS1, AGAP3, AGPAT4, AHNAK, AHRR, AK3, AKAP7, AKT3, ALDOA, ALKBH5, ALPK3, AMHR2, ANAPC1, ANK1, ANK3, ANKRD10, ANKRD23, ANKRD37, ANKRD39, ANXA11, AOPEP, AP1B1, AP2B1, APPL1, ARHGAP6, ARHGEF11, ARHGEF6, ARID1A, ARID1B, ARID5A, ARIH2, ARMH3, ARPP21, ASAP1, ATF1, ATG7, ATM, ATOSA, ATP1A2, ATP1A3, ATP1B1, ATP2A1, ATP2A2, ATP6V0B, B3GALT1, BABAM2, BAG1, BBS9, BCAP31, BCL2, BCL3, BCL6, BICRAL, BIN1, BMPR1A, BRI3, BSG, C10orf71, C15orf61, C19orf47, C1orf94, CA3, CACNG1, CAD, CAMK2A, CAMTA1, CAPN2, CARM1, CARNS1, CASTOR2, CAV2, CBFA2T3, CCDC175, CCDC197, CCNY, CD2AP, CD81, CD9, CDK2AP1, CEMIP2, CEP85, CFAP46, CHCHD10, CHD2, CHPT1, CIC, CIITA, CIPC, CIROZ, CKAP4, CLIP1, CNST, CNTFR, COL6A3, COQ8A, COX7A1, CPE, CPED1, CRCP, CREB3L2, CROCC, CS, CSMD1, CTBP1, CTBP2, CUL4A, CUTC, CYGB, CYP1B1, CYSTM1, DAD1, DBNDD1, DBNDD2, DCDC2, DDX46, DEPTOR, DERL1, DIXDC1, DNAJB6, DNAJC25-GNG10, DNMT3A, DPP6, DPYSL3, DUSP14, DVL1, EIF2AK3, EIF4G1, ELF2, EMC3, EML6, EN1, ENAH, ENO3, ENTREP1, EP400, EPS15L1, EPS8, ERG, ERI3, EXOC4, FAAP20, FABP3, FAM174B, FAM78A, FBXL15, FBXO31, FERMT2, FGGY, FHL3, FKBP2, FKBP8, FLRT2, FMC1, FNDC5, FOXN3, FOXO3, FREM2, FSD1L, FSIP1, FUCA1, FXYD1, FYCO1, FYTTD1, GALNT2, GAPDH, GAREM1, GAS6, GET1-SH3BGR, GGT7, GHR, GLRX3, GMPR, GNL3, GOLGA6D, GPD2, GPRC5C, GRB10, GSDME, GSE1, GTF2IRD1, GYS1, H2AZ2, HDDC2, HEY2, HIC1, HINT1, HIPK1, HIPK2, HIPK3, HIVEP2, HLA-E, HOMER2, HOOK2, HOXC4, HOXC6, HS3ST5, HSD17B1, HSP90AA1, HSP90AB1, HSPB2, HSPB7, HSPB8, HTATSF1, IAH1, IKBKB, IL17D, IL6R, ILRUN, IMPA2, INO80D, INPP5E, INSL6, IPO5, IQCK, IRF2, ITGB5, JAG2, JAK1, JARID2, JPH2, JRKL, JSRP1, JUP, KANK1, KBTBD2, KCNK7, KDM2B, KDM6B, KIAA1671, KIF1C, KIFC3, KLF12, KLF13, KLHDC3, KLHL15, KLHL30, KRABD3, LAMB3, LAPTM4B, LARGE1, LGALS1, LIMD1, LOC112694756, LOC114841035, LRP1B, LRP2BP, LRP3, LRRC14B, LRRC2, LRRC20, LRRFIP2, LRRK2, LUC7L2, LYST, MACF1, MAD1L1, MAN1A1, MAN2A2, MAP1B, MAP2K6, MAP4, MAP7D1, MAPKAPK3, MARCKS, MB, MBNL1, MCRS1, MFAP3L, MIB1, MICAL3, MIER1, MIER2, MKNK2, MLH1, MLXIP, MNAT1, MRE11, MRPL14, MRPS26, MRPS30, MSL2, MTCP1, MTMR10, MTUS1, MYADML2, MYBBP1A, MYBPC1, MYEOV, MYH2, MYH6, MYH7B, MYL11, MYL12A, MYLK2, MYO18A, MYO5C, MYPN, NAMPT, NCK2, NCOA1, NCOR2, NCSTN, NDUFV2, NEB, NEDD1, NEDD4, NEO1, NEURL1, NFE2L1, NFIA, NFIB, NFIL3, NFIX, NGB, NIPSNAP2, NISCH, NPAS3, NPHP1, NR1D1, NR4A1, NR4A2, NR4A3, NRP1, NT5C2, NUCB1, OAF, OAZ1, OBSCN, OGDH, OPLAH, PAPOLA, PARD3, PARVB, PATJ, PBX1, PCBP2, PCGF5, PCM1, PCNT, PCYOX1, PDE4A, PDE4D, PDLIM5, PEBP4, PER1, PEX26, PFKFB1, PFKFB2, PFKL, PFN2, PGM1, PICK1, PIK3CA, PIK3R1, PIM3, PKM, PKNOX2, PLA2G6, PLCL2, PLEC, PLOD2, PNPLA2, POPDC1, PPARGC1A, PPIG, PPP1R12A, PPP1R14A, PPP1R3B, PPP1R3E, PPP3CB, PPP3R1, PPTC7, PRDX2, PRKAB2, PRKAG1, PRKAG2, PRKAR1A, PRKG1, PRMT7, PRMT8, PRR16, PRSS56, PSEN2, PSMD8, PTH1R, PTMS, PTP4A3, PTPN14, PTPN3, PTPRG, PTS, PYCR1, PYGM, QKI, QSOX1, RAB10, RAB11FIP5, RAI1, RAPGEF6, RASA4, RASD2, RASGEF1B, RASSF3, RASSF8, RBFOX1, RBFOX2, RBM25, RBM38, RBX1, RERE, REV1, RFTN1, RGPD1, RGS14, RGS6, RHOBTB1, RIF1, RMI1, RNF115, RNF38, RPS15A, RPS5, RPUSD4, RRP12, RTF1, RTN4, RXRA, S100A13, SAMD1, SEC23A, SEMA3C, SETD3, SH3BGR, SH3GLB1, SH3KBP1, SH3PXD2A, SH3RF2, SHARPIN, SHC2, SIX4, SLC15A3, SLC16A3, SLC1A4, SLC25A12, SLC25A25, SLC25A36, SLC26A3, SLC26A9, SLC28A1, SLC29A1, SLC2A5, SLC37A1, SLC39A13, SLC43A2, SMARCA2, SMARCD2, SMARCD3, SMG6, SMIM41, SMOC1, SNRPD3, SNTB1, SNX24, SOCS5, SORBS1, SOX6, SP140, SPARC, SPRYD3, SPTB, SRCAP, SRL, SSH1, SSU72, ST3GAL3, STAU1, STK25, STK38L, STX10, SUCLA2, SUSD6, SVIL, SYNCRIP, SYNE2, SYNJ2, SYNM, SYNPO, SYPL1, TACC2, TBX1, TBX15, TCEAL1, TCEAL3, TEAD1, TEAD4, TECPR2, TECR, TENM3, TEX14, TFIP11, THBS4, THOC7, TK1, TLE5, TM9SF3, TMBIM1, TMEM131L, TMEM178B, TMEM182, TMEM223, TMEM9B, TMOD1, TNNC1, TNNC2, TNNI1, TNNI2, TNNT1, TNNT3, TNRC6C, TNS1, TNS2, TRAK1, TRMT112, TRRAP, TTC7B, TTN, TUBA8, TWF2, UBAC1, UBE2G1, UBE2Q1, UBTF, UCHL3, UFC1, UGP2, UMAD1, UNC13B, URGCP, USP15, USP9Y, UTP11, VAMP2, VDAC1, VEGFA, VEGFB, VGLL2, VRK3, VSIR, WDR46, WDR62, WNK2, YBX3, YY1, ZBTB16, ZBTB20, ZBTB3, ZBTB38, ZBTB4, ZC3H3, ZFAT, ZFHX3, ZFP36L1, ZFPM2, ZHX1, ZMYM4, ZNF169, ZNF366, ZNF385B, ZNF423, ZNF532, ZNF664, ZNF865

Column: 40246_2022_399_MOESM2_ESM.xlsx-Firstly_annotated_CAGE_TSS_cl-Ensembl_Id; 40246_2022_399_MOESM2_ESM.xlsx-Firstly_annotated_CAGE_TSS_cl-Gene_Name
Genes (119): ABCC4, ADAMTS15, ADAMTS7, AGAP2, AGPAT5, AMOT, ANXA11, ARHGAP35, ARHGEF11, ARHGEF6, ATG7, ATN1, ATOH8, ATOSA, ATP9A, AXL, BCL2, CAMK2A, CCR3, CD99L2, CDC5L, CDK17, CDK9, CEMIP2, CENPC, CTR9, DIP2C, ECPAS, EP300, ERBIN, GAB1, GADL1, GDNF, GID8, GOLGA7B, GPR157, GRB10, HECTD2, HEG1, HIPK2, HOXA11, HSPA4, IL17D, IRF2, KDM2A, KDSR, LDB1, LRRC56, MAN1A2, MB21D2, MINDY3, MRPS23, MSL3, MXRA5, MYO5A, NBEA, NDUFAF2, NOS1, NOTUM, NR4A2, NT5C1A, NTN1, OSBPL11, PDE4A, PDIK1L, PFKFB1, PHF2, PHKA2, PIK3C2B, PITX3, PLAAT1, PLCL2, PMVK, PNMT, POGLUT3, PPP1R9B, PRR33, PRSS56, PTBP3, PTGR3, PTPN3, PYGO1, RBFOX2, RBM24, RNF208, RNF217, RNF38, RPN2, RPS6KA2, RUBCN, SACK1B, SBK3, SEPHS1, SETBP1, SH3RF3, SIPA1L3, SKIL, SLC49A4, SLCO3A1, STEAP1B, STEAP4, STXBP5, TAF4, TAL2, TAPT1, TIMM44, TM6SF1, TMEM108, TMEM109, TMEM187, TP63, TRPM4, VLDLR, WNT11, ZBTB47, ZNF423, ZNF462, ZNF777, ZRANB1

Column: 40246_2022_399_MOESM4_ESM.xlsx-Protein_isoforms-Gene_Name
Caption: In line with findings in various human tissues [3, **4**]  Additional file 4. Table S3. Individual muscle promoters and pseudo promoters. Individual promoter was defined as regions in which open chromatin is located 200 bp or less from the CAGE TSS cluster Open – open chromatin near the CAGE TSS cluster. Other CAGE TSS clusters separated by 200 bp or less were grouped and defined as pseudo promoters and divided on promoters with removed (Closed200) and without (Closed2000) open chromatin. Closed200 – closed chromatin –200 bp to +200 bp and open chromatin –2,000 bp to –200 bp and/or +200 bp to +2,000 bp; Closed2000 – closed chromatin –2,000 bp to +2,000 bp). DEP and DEG – differentially expressed promoter and gene, respectively. Protein isoforms shows genes having at least 2 alternative start-codons
Genes (246): ABL1, ABLIM1, ACACB, ACBD5, ACIN1, ADAR, ADK, AFF1, AKAP12, AKAP13, AKAP9, ALKBH5, ANKRD17, ANO6, APBB2, ARHGAP24, ARHGAP5, ARHGEF6, ARHGEF7, ARHGEF9, ASB10, ASB11, ASB18, ATP1B3, ATXN2L, BCAR1, BCAR3, BSCL2, C19orf12, C19orf53, C1R, CALD1, CAST, CAV1, CCSER2, CD9, CHFR, CIC, CLASP2, CLPP, CMSS1, COBLL1, COL18A1, COLQ, CREM, CUTA, CYB561A3, CYB5D2, DAB2IP, DBP, DCAF5, DERL1, DGKZ, DHX30, DLGAP4, DMD, DOCK9, DST, DYSF, ECE1, EGFLAM, ELF2, EPB41, ERBB2, ESCO1, F8, FAM131A, FAM47E, FBXO3, FBXO7, FDFT1, FNDC3A, FOXP1, FRMD3, FRY, FSTL3, GAS7, GET1, GNB2, GPR108, GPRC5C, GSE1, GSPT1, HACL2, HDAC5, HOXC6, IFIT3, ILRUN, ING2, ING5, INPP4B, IQSEC1, IQSEC2, JMJD1C, KDM2A, KIAA1217, KIAA1671, KLF13, KMT5B, KTN1, LIMA1, LIMK2, LIPE, LMO2, LMO7, LPIN1, LRRFIP1, LSP1, LTBP1, MAPRE2, MAST2, MBD6, MBNL1, MIA2, MIA3, MIB2, MIER1, MKLN1, MLH1, MLIP, MRTFB, MTA2, MTHFR, MTUS1, MYL1, MYLK4, MYO1C, N4BP2L2, NAA38, NAV1, NDRG4, NFATC1, NFIC, NHERF2, NMRK1, NR2F2, NT5C3A, OCEL1, OLFM1, OPA3, OPLAH, OXR1, PALLD, PATJ, PDE4A, PFKFB1, PFKFB3, PHACTR4, PHF3, PIAS3, PIK3R1, PITX2, PLEC, POC1B, POLR2B, POM121C, PPP1R14B, PPP2R3A, PPP2R5C, PRDM2, PRKCH, PRKG1, PRX, PTPA, PYM1, RARA, RASAL2, RASL12, RBMS1, RERE, RGS3, RIPOR1, RIPOR2, RNF167, RPL4, SACS, SCAF11, SCHIP1, SCP2, SEC31A, SEMA4B, SEPTIN9, SERPINB6, SESN1, SH2B1, SHC1, SHF, SLC11A2, SLC44A2, SLC4A4, SLC4A7, SLC7A8, SLMAP, SMARCA2, SMPD4, SMTNL2, SNAPC2, SORBS3, SRPK2, SSH2, STIM2, STK25, SYNCRIP, SYNE1, TAB2, TACC1, TARBP2, TBC1D1, TBC1D14, TCF4, TFDP2, THAP4, TLE5, TMCC1, TMEM170A, TMLHE, TNFRSF12A, TNRC6B, TNS1, TPI1, TRIO, TSC22D1, TSC22D3, TSPAN9, TTYH2, TULP3, UACA, UBE2A, UBE2E1, UBE2M, UCKL1, UNC13B, UNKL, URGCP, USP2, VAMP8, WAC, WBP1L, WIZ, ZBTB10, ZFTRAF1, ZNF106, ZNF568, ZNF875, ZSCAN31, ZZZ3

Column: 40246_2022_399_MOESM4_ESM.xlsx-Protein_isoforms-Gene_ID
Genes (247): ABL1, ABLIM1, ACACB, ACBD5, ACIN1, ADAR, ADK, AFF1, AKAP12, AKAP13, AKAP9, ALKBH5, ANKRD17, ANO6, APBB2, ARHGAP24, ARHGAP5, ARHGEF6, ARHGEF7, ARHGEF9, ASB10, ASB11, ASB18, ATP1B3, ATXN2L, BCAR1, BCAR3, BSCL2, C19orf12, C19orf53, C1R, CALD1, CAST, CAV1, CCSER2, CD9, CHFR, CIC, CLASP2, CLPP, CMSS1, COBLL1, COL18A1, COLQ, CREM, CUTA, CYB561A3, CYB5D2, DAB2IP, DBP, DCAF5, DERL1, DGKZ, DHX30, DLGAP4, DMD, DOCK9, DST, DYSF, ECE1, EGFLAM, ELF2, EPB41, ERBB2, ESCO1, F8, FAM131A, FAM47E, FBXO3, FBXO7, FDFT1, FNDC3A, FOXP1, FRMD3, FRY, FSTL3, GAS7, GET1, GNB2, GPR108, GPRC5C, GSE1, GSPT1, HACL2, HDAC5, HOXC6, IFIT3, ILRUN, ING2, ING5, INPP4B, IQSEC1, IQSEC2, JMJD1C, KDM2A, KIAA1217, KIAA1671, KLF13, KMT5B, KTN1, LIMA1, LIMK2, LIPE, LMO2, LMO7, LPIN1, LRRFIP1, LSP1, LTBP1, MAPRE2, MAST2, MBD6, MBNL1, MIA2, MIA3, MIB2, MIER1, MKLN1, MLH1, MLIP, MRTFB, MTA2, MTHFR, MTUS1, MYL1, MYLK4, MYO1C, N4BP2L2, NAA38, NAV1, NDRG4, NFATC1, NFIC, NHERF2, NMRK1, NR2F2, NT5C3A, OCEL1, OLFM1, OPA3, OPLAH, OXR1, PALLD, PATJ, PDE4A, PFKFB1, PFKFB3, PHACTR4, PHF3, PIAS3, PIK3R1, PITX2, PLEC, POC1B, POLR2B, POM121C, PPP1R14B, PPP2R3A, PPP2R5C, PRDM2, PRKCH, PRKG1, PRX, PTPA, PYM1, RARA, RASAL2, RASL12, RBMS1, RERE, RGS3, RIPOR1, RIPOR2, RNF167, RPL4, SACS, SCAF11, SCHIP1, SCP2, SEC31A, SEMA4B, SEPTIN9, SERPINB6, SESN1, SH2B1, SHC1, SHF, SLC11A2, SLC44A2, SLC4A4, SLC4A7, SLC7A8, SLMAP, SMARCA2, SMPD4, SMTNL2, SNAPC2, SORBS3, SRPK2, SSH2, STIM2, STK25, SYNCRIP, SYNE1, TAB2, TACC1, TAFAZZIN, TARBP2, TBC1D1, TBC1D14, TCF4, TFDP2, THAP4, TLE5, TMCC1, TMEM170A, TMLHE, TNFRSF12A, TNRC6B, TNS1, TPI1, TRIO, TSC22D1, TSC22D3, TSPAN9, TTYH2, TULP3, UACA, UBE2A, UBE2E1, UBE2M, UCKL1, UNC13B, UNKL, URGCP, USP2, VAMP8, WAC, WBP1L, WIZ, ZBTB10, ZFTRAF1, ZNF106, ZNF568, ZNF875, ZSCAN31, ZZZ3

Column: 40246_2022_399_MOESM3_ESM.xlsx-DEG_1h-Gene_name
Caption: at each time point (in total 1411 differentially expressed genes [DEGs]) (Fig. 2A, Additional file**3**)  Additional file 3. Table S2. DEGs induced in the vastus lateralis muscle by acute exercise and GO enrichment analysis for biological processes
Genes (473): A2M, ABCA5, ABHD2, ABHD4, ABRA, ACE, ACER3, ACKR3, ACTA2, ACTB, ACTG1, ACTN1, ACTR3, ADAMTS1, ADAMTS4, ADAMTS9, ADIPOR1, ADRB2, AFF4, AKAP12, ALG2, AMD1, ANGPTL2, ANKRD37, ANKRD9, ANXA3, APOLD1, ARF4, ARF6, ARHGEF2, ARID5A, ARL5B, ARRDC3, ARRDC4, ASB5, ATF3, ATOSA, ATP1B3, ATP8B1, AZIN1, B4GALT1, BACH1, BARD1, BAZ1A, BCL6B, BECN1, BHLHE40, BMF, BMP2, BTG3, C11orf96, C1orf115, CA4, CARD10, CCDC71, CCN1, CCN2, CCNL1, CCT6A, CD34, CD9, CD93, CDC42EP1, CDC42EP3, CDC42SE1, CDKN1A, CDR2, CEBPD, CHAC1, CHORDC1, CIITA, CISH, CKAP5, CKB, CKS2, CLIC1, CLIC4, CNN1, CNN2, COL4A1, CORO1C, COTL1, COXFA4L2, CPTP, CRISPLD2, CRK, CRY1, CSRNP1, CSRP1, CX3CL1, CXCL2, CYP51A1, DDIT4, DDX17, DDX5, DEGS1, DEPP1, DLC1, DLL4, DMPK, DNAJB1, DNAJB4, DOK7, DUSP2, DUSP7, DUSP8, DYNLL1, DYRK2, EDNRB, EGR1, EGR2, EGR3, EIF2AK3, EIF4A1, EIF5, ELF4, ELK3, ELL2, EMP1, EMP3, EMX1, EPHA2, ERF, ERRFI1, EVA1C, FADS3, FAM13C, FAM43A, FCGR2A, FGF6, FHL2, FHOD3, FLNB, FLT1, FOS, FOSB, FOSL1, FOSL2, FOXO1, FSTL3, FURIN, GABARAPL1, GADD45A, GADD45G, GATA2, GBP1, GCH1, GDNF, GEM, GIMAP4, GIMAP7, GLIS2, GLS, GOLPH3, GPIHBP1, GPR4, GUCY1A1, GZF1, H2AC4, H2AX, H2AZ1, H2BC18, H2BC21, H4C1, H4C2, H4C8, HDAC9, HECTD2, HES4, HES5, HEY1, HEY2, HEYL, HMOX1, HNRNPU, HRCT1, HSP90AA1, HSPA12B, HSPA1A, HSPA1B, HSPA2, HSPB8, HSPD1, HSPE1, HSPH1, HYAL2, ICAM1, ID1, ID2, ID3, IDI1, IER2, IFRD1, IL1R1, IL27RA, IL32, INSIG1, INTS1, INTS6, IP6K3, IQCJ-SCHIP1, IRF1, IRF2BP2, IRS2, ITGA5, JCAD, JDP2, JMJD6, JOSD1, JUNB, JUND, KCNQ4, KCTD12, KDR, KHDC4, KITLG, KLF16, KLF2, KLF3, KLF4, KLF6, KLHL2, KLHL21, KMT2E, LATS2, LBH, LCP2, LDLR, LRATD2, LRRC30, LRRC32, LRRC38, LRRC8A, LRRC8B, LUC7L3, LUZP1, MAD2L1BP, MAFF, MAFG, MAP3K11, MAP3K14, MAP3K2, MAPK3, MAPKAP1, MAST4, MAT2A, MCAM, MCL1, MED26, MEDAG, MEOX1, MESP1, MGLL, MKNK1, MLIP, MMP28, MNT, MPLKIP, MSH6, MSN, MSX1, MT1X, MXD4, MYADM, MYC, MYH9, MYLIP, NAB2, NABP1, NAP1L5, NBPF1, NECTIN2, NEDD9, NES, NFE2L2, NFIL3, NMRK2, NOSIP, NPTX2, NR0B2, NR4A1, NR4A2, NR4A3, NRAP, NRARP, NSFL1C, NUFIP2, NXT1, ODC1, OSGIN1, PALM2AKAP2, PDE7A, PDGFA, PDGFB, PDLIM4, PDP1, PELI2, PER3, PERM1, PHF23, PICALM, PIK3C2B, PIK3IP1, PIK3R2, PIK3R3, PIM1, PIP5K1C, PLAUR, PLEKHG1, PLEKHO2, PLK2, PLK3, PLSCR1, PMP22, PNO1, PNP, PNRC2, PPARGC1A, PPP1R10, PPP1R14A, PPP1R16B, PPP1R18, PPP1R27, PPP1R3B, PPP2CA, PPP5C, PPTC7, PRKAG2, PRKCQ, PRR12, PVR, PXDC1, RAB15, RAB9A, RARA, RASD1, RASIP1, RASSF1, RASSF2, RBBP6, RBL1, RBM39, REEP2, RGS2, RHOB, RIC1, RIT1, RND3, RNF103, RNF114, RNF122, RPS6KL1, RRBP1, RRS1, RSRP1, RTF1, RUNX1, SDC4, SDCBP, SEMA4C, SEPHS2, SEPTIN4, SERP1, SERPINE1, SERPINH1, SERTAD1, SGK1, SIAH2, SIPA1L3, SKIL, SLBP, SLC19A2, SLC1A5, SLC20A1, SLC25A25, SLC25A33, SLC25A34, SLC25A36, SLC2A3, SLC38A2, SLC3A2, SLC48A1, SLC71A1, SLC7A5, SLC7A8, SLCO4A1, SMAD6, SMAD7, SMPDL3A, SMURF2, SNRK, SOCS3, SOX17, SOX18, SPHK1, SRSF3, STARD4, STC2, STK38L, STN1, STOM, STX11, STX12, TAGLN, TAGLN2, TAMALIN, TAP1, TBC1D8, TBX2, TBX3, TCEAL1, TCEAL9, TCF4, TCIM, TES, TGFB3, TGFBR2, THBD, THBS1, TIMP3, TINAGL1, TJP2, TLE2, TMEM131L, TMEM140, TMEM70, TNFRSF10B, TNFRSF12A, TNFRSF1A, TNFRSF4, TNFSF10, TNFSF9, TNNI2, TOB1, TOB2, TOP1, TP53INP2, TP63, TPM4, TRAPPC2B, TRIB1, TRIM47, TRIM63, TRIP6, TUBB2A, TUBB4B, TUBB6, TXNL4B, UGCG, USF3, USHBP1, USP2, VASP, VEGFA, VEGFB, VGLL2, VWA1, WHAMM, YES1, YWHAH, YWHAZ, ZBTB10, ZBTB21, ZC3H12A, ZCCHC2, ZER1, ZFAND5, ZNF189, ZNF331, ZNF43, ZNF644, ZSWIM6, ZYX

Column: 40246_2022_399_MOESM3_ESM.xlsx-DEG_1h-Ensembl_id
Genes (474): A2M, ABCA5, ABHD2, ABHD4, ABRA, ACE, ACER3, ACKR3, ACTA2, ACTB, ACTG1, ACTN1, ACTR3, ADAMTS1, ADAMTS4, ADAMTS9, ADIPOR1, ADRB2, AFF4, AKAP12, ALG2, AMD1, ANGPTL2, ANKRD37, ANKRD9, ANXA3, APOLD1, ARF4, ARF6, ARHGEF2, ARID5A, ARL5B, ARRDC3, ARRDC4, ASB5, ATF3, ATOSA, ATP1B3, ATP8B1, AZIN1, B4GALT1, BACH1, BARD1, BAZ1A, BCL6B, BECN1, BHLHE40, BMF, BMP2, BTG3, C11orf96, C1orf115, CA4, CARD10, CCDC71, CCN1, CCN2, CCNL1, CCT6A, CD34, CD9, CD93, CDC42EP1, CDC42EP3, CDC42SE1, CDKN1A, CDR2, CEBPD, CHAC1, CHORDC1, CIITA, CISH, CKAP5, CKB, CKS2, CLIC1, CLIC4, CNN1, CNN2, COL4A1, CORO1C, COTL1, COXFA4L2, CPTP, CRISPLD2, CRK, CRY1, CSRNP1, CSRP1, CX3CL1, CXCL2, CYP51A1, DDIT4, DDX17, DDX5, DEGS1, DEPP1, DLC1, DLL4, DMPK, DNAJB1, DNAJB4, DOK7, DUSP2, DUSP7, DUSP8, DYNLL1, DYRK2, EDNRB, EGR1, EGR2, EGR3, EIF2AK3, EIF4A1, EIF5, ELF4, ELK3, ELL2, EMP1, EMP3, EMX1, EPHA2, ERF, ERRFI1, EVA1C, FADS3, FAM13C, FAM43A, FCGR2A, FGF6, FHL2, FHOD3, FLNB, FLT1, FOS, FOSB, FOSL1, FOSL2, FOXO1, FSTL3, FURIN, GABARAPL1, GADD45A, GADD45G, GATA2, GBP1, GCH1, GDNF, GEM, GIMAP4, GIMAP7, GLIS2, GLS, GOLPH3, GPIHBP1, GPR4, GUCY1A1, GZF1, H2AC4, H2AX, H2AZ1, H2BC18, H2BC21, H4C1, H4C16, H4C2, H4C8, HDAC9, HECTD2, HES4, HES5, HEY1, HEY2, HEYL, HMOX1, HNRNPU, HRCT1, HSP90AA1, HSPA12B, HSPA1A, HSPA1B, HSPA2, HSPB8, HSPD1, HSPE1, HSPH1, HYAL2, ICAM1, ID1, ID2, ID3, IDI1, IER2, IFRD1, IL1R1, IL27RA, IL32, INSIG1, INTS1, INTS6, IP6K3, IQCJ-SCHIP1, IRF1, IRF2BP2, IRS2, ITGA5, JCAD, JDP2, JMJD6, JOSD1, JUNB, JUND, KCNQ4, KCTD12, KDR, KHDC4, KITLG, KLF16, KLF2, KLF3, KLF4, KLF6, KLHL2, KLHL21, KMT2E, LATS2, LBH, LCP2, LDLR, LRATD2, LRRC30, LRRC32, LRRC38, LRRC8A, LRRC8B, LUC7L3, LUZP1, MAD2L1BP, MAFF, MAFG, MAP3K11, MAP3K14, MAP3K2, MAPK3, MAPKAP1, MAST4, MAT2A, MCAM, MCL1, MED26, MEDAG, MEOX1, MESP1, MGLL, MKNK1, MLIP, MMP28, MNT, MPLKIP, MSH6, MSN, MSX1, MT1X, MXD4, MYADM, MYC, MYH9, MYLIP, NAB2, NABP1, NAP1L5, NBPF1, NECTIN2, NEDD9, NES, NFE2L2, NFIL3, NMRK2, NOSIP, NPTX2, NR0B2, NR4A1, NR4A2, NR4A3, NRAP, NRARP, NSFL1C, NUFIP2, NXT1, ODC1, OSGIN1, PALM2AKAP2, PDE7A, PDGFA, PDGFB, PDLIM4, PDP1, PELI2, PER3, PERM1, PHF23, PICALM, PIK3C2B, PIK3IP1, PIK3R2, PIK3R3, PIM1, PIP5K1C, PLAUR, PLEKHG1, PLEKHO2, PLK2, PLK3, PLSCR1, PMP22, PNO1, PNP, PNRC2, PPARGC1A, PPP1R10, PPP1R14A, PPP1R16B, PPP1R18, PPP1R27, PPP1R3B, PPP2CA, PPP5C, PPTC7, PRKAG2, PRKCQ, PRR12, PVR, PXDC1, RAB15, RAB9A, RARA, RASD1, RASIP1, RASSF1, RASSF2, RBBP6, RBL1, RBM39, REEP2, RGS2, RHOB, RIC1, RIT1, RND3, RNF103, RNF114, RNF122, RPS6KL1, RRBP1, RRS1, RSRP1, RTF1, RUNX1, SDC4, SDCBP, SEMA4C, SEPHS2, SEPTIN4, SERP1, SERPINE1, SERPINH1, SERTAD1, SGK1, SIAH2, SIPA1L3, SKIL, SLBP, SLC19A2, SLC1A5, SLC20A1, SLC25A25, SLC25A33, SLC25A34, SLC25A36, SLC2A3, SLC38A2, SLC3A2, SLC48A1, SLC71A1, SLC7A5, SLC7A8, SLCO4A1, SMAD6, SMAD7, SMPDL3A, SMURF2, SNRK, SOCS3, SOX17, SOX18, SPHK1, SRSF3, STARD4, STC2, STK38L, STN1, STOM, STX11, STX12, TAGLN, TAGLN2, TAMALIN, TAP1, TBC1D8, TBX2, TBX3, TCEAL1, TCEAL9, TCF4, TCIM, TES, TGFB3, TGFBR2, THBD, THBS1, TIMP3, TINAGL1, TJP2, TLE2, TMEM131L, TMEM140, TMEM70, TNFRSF10B, TNFRSF12A, TNFRSF1A, TNFRSF4, TNFSF10, TNFSF9, TNNI2, TOB1, TOB2, TOP1, TP53INP2, TP63, TPM4, TRAPPC2B, TRIB1, TRIM47, TRIM63, TRIP6, TUBB2A, TUBB4B, TUBB6, TXNL4B, UGCG, USF3, USHBP1, USP2, VASP, VEGFA, VEGFB, VGLL2, VWA1, WHAMM, YES1, YWHAH, YWHAZ, ZBTB10, ZBTB21, ZC3H12A, ZCCHC2, ZER1, ZFAND5, ZNF189, ZNF331, ZNF43, ZNF644, ZSWIM6, ZYX
